Gene lists read by software from the paper's tables and supplementary files (Rummagene). Names were converted to human gene symbols, whatever the organism studied; row order is not kept.

Genes (11): ATP5PF, F10, F11, F12, F2, F3, F5, F7, F8, F9, MAMLD1
Column: rsos181295.nxml--measurement
Caption: cluster, the two species names Aepyornis titan and Aepyornis ingens were both published in 189**4**  Femoral measurement ranges for elephant bird species recognized in this studyrange (mm)F1F2F3F4F5F6F7F8F9F10F11F12F13F14F15F16F17F18F19F20

Paper: PMC6170582
